Source: Rummagene, which extracts columns of genes from supplementary tables. Genes are given as human symbols even where the study used another organism, and not in the table's order.

Genes (13): IL16, IL17RB, SLAMF1, ADORA3, IDO1, IL6, PMP22, METRNL, GHRL, NLRP12, ALOX15, IL5RA, NLRC3
Column: fmed-10-1118824.pdf-3-Unnamed_1

Paper: PMC10235619
